Paper: PMC8249601
Gene lists read by software from the paper's tables and supplementary files (Rummagene). Names were converted to human gene symbols, whatever the organism studied; row order is not kept.

Column: 41598_2021_Article_93084.nxml--Gene
Caption: A total of **4**  Cohort 2: Likelihood of ctDNA mutation between 40 and 60% allele frequency being germline in originTP53BRCA2BRCA1CDH1NF1ATMCDKN2ACHEK2APCALKKITMETRETRB1PALB2CDK4PDGFRAPTENTotal
Genes (18): ALK, APC, ATM, BRCA1, BRCA2, CDH1, CDK4, CDKN2A, CHEK2, KIT, MET, NF1, PALB2, PDGFRA, PTEN, RB1, RET, TP53
